Source: Rummagene, which extracts columns of genes from supplementary tables. Genes are given as human symbols even where the study used another organism, and not in the table's order.

Genes (6): CCR5 CD4 CD5 CD7 CXCR4 IL2RA
Column: fimmu-12-708806.nxml--Target
Caption: receptor and coreceptors used by HIV-1, and biomarkers expressed on latently infected cells ( **Table 3**)  Host-directed antibody conjugatesCD25CD4CD45ROCD5CD7IL2RLFA-1CCR5CXCR4gp120

Paper: PMC8282362
